Paper: PMC9772600
Source: Rummagene, which extracts columns of genes from supplementary tables. Genes are given as human symbols even where the study used another organism, and not in the table's order.

Column: 12866_2022_Article_2735.nxml--Gene_symbol
Caption: on a CFX Connect™ Real-Time System (Bio-rad, Hercules, CA, USA) under the conditions at 9**5**  Primer sequences used for RT-qPCRGAPDHEREGFOXF1PTGS2SPP1TNFRSF1BCLDN18ALDH1A3
Genes (8): ALDH1A3 CLDN18 EREG FOXF1 GAPDH PTGS2 SPP1 TNFRSF1B
